Paper: PMC5859583
Gene lists read by software from the paper's tables and supplementary files (Rummagene). Names were converted to human gene symbols, whatever the organism studied; row order is not kept.

Column: v1.xml-Table_1-Gene_Symbol
Genes (5): PVALB, DEFB1, CLCNKB, LRP2, CA9

Column: v1.xml-Table_2-Gene_Symbol
Genes (8): SLC25A4, CP, NNMT, PDHA1, STC1, PFKM, CFB, CFTR

Column: v1.xml-Table_2-Gene_Svmbol
Genes (8): BAG1, ACAT1, AKAP12, COX5A, LY6E, SPTBN2, CD99, GOT1

Column: v1.xml-Table_3-Gene_Symbol
Genes (7): ACLY, CXCR4, PMP22, KLF10, LGALS1, PFKFB3, FLNA

Column: v1.xml-Table_3-Gene_Symbol_1
Genes (8): ACTA2, CD44, PCCB, NFKBIA, IGFBP3, HCLS1, IER3, TMSB10
